Paper: PMC9249761
Gene lists read by software from the paper's tables and supplementary files (Rummagene). Names were converted to human gene symbols, whatever the organism studied; row order is not kept.

Column: 41419_2022_5020_MOESM1_ESM.docx-0-gene
Caption: with ImageJ software (Version 1.8.0). Original data was shown in a single document in **supplementary files**  supplementary materials
Genes (13): CREB1, PKM, HK2, MT-ND1, MT-ATP6, SERPINA1, HIF1A, S100A9, SPANXB1, S100A8, VCX, PFKFB3, TFAM
